Paper: PMC10313362
Gene lists read by software from the paper's tables and supplementary files (Rummagene). Names were converted to human gene symbols, whatever the organism studied; row order is not kept.

Column: jci-133-161713-s026.xlsx-Fig6-Unnamed_1
Caption: Supporting data values
Genes (7): AKT1 AKT2 AKT3 MMP11 PIK3R5 S100A11 TCEAL1
